Paper: PMC9845403
Source: Rummagene, which extracts columns of genes from supplementary tables. Genes are given as human symbols even where the study used another organism, and not in the table's order.

Column: Table2.XLSX-Sheet1-Gene
Caption: Click here for additional data file
Genes (25): TNF, TREM2, NLRC4, IRF2, GZMA, NLRP6, NAIP, NOD2, IL1B, CHMP7, CHMP4A, NLRP9, DHX9, NLRP2, TP53, NLRP3, CASP4, PRKACA, HMGB1, ELANE, CYCS, CASP5, PLCG1, CASP9, TIRAP

Column: Table1.XLSX-Sheet1-Pyroptosis_genes
Caption: Click here for additional data file
Genes (57): ZBP1, CHMP3, DHX9, IRF1, TNF, NLRP9, GZMA, PRKACA, NLRP6, APIP, NLRP1, NOD2, IL1B, GSDMC, CASP1, CASP4, HMGB1, CASP8, CYCS, CHMP4C, CHMP6, TP63, GSDMA, IL6, CHMP2B, SCAF11, GZMB, PYCARD, BAK1, PLCG1, CHMP4A, GSDME, AIM2, GSDMB, NLRP7, CASP9, CASP5, TP53, GPX4, CASP3, NAIP, NOD1, IRF2, BAX, CHMP7, IL1A, ELANE, GSDMD, TIRAP, NLRP2, IL18, TREM2, PJVK, NLRC4, CHMP4B, NLRP3, CHMP2A
